Paper: PMC8734344
Gene lists read by software from the paper's tables and supplementary files (Rummagene). Names were converted to human gene symbols, whatever the organism studied; row order is not kept.

Column: 12935_2021_2429_MOESM5_ESM.xls-Table_S5-Unnamed_2
Caption: AS events in LUSC and normal tissues by TCGA SpliceSeq (Fig. 3B, Additional file **5**)  Additional file 5: Table S5. Information of splicing switch-associated AS events in LUSC and normal tissues in TCGA SpliceSeq
Genes (16): GBA2, PTPN6, TRADD, PPP3CB, QKI, DNAJC10, NSMCE4A, ABLIM2, LDB1, C1orf54, ITIH5, COMMD5, RELL1, AP1S2, ANKDD1A, TMEM201
